Paper: PMC13710682
Source: Rummagene, which extracts columns of genes from supplementary tables. Genes are given as human symbols even where the study used another organism, and not in the table's order.

Column: 10147_2026_3187_MOESM1_ESM.docx-9-Gene
Genes (127): FZR1, PIK3CG, BRCA1, TAF1, PBX1, FOXL2, AKAP9, KAT6B, TSHR, KAT6A, CTNNB1, SDHA, FANCA, LRP1B, PDGFRB, MITF, CTNND2, STK11, CDH5, SMAD4, BRCA2, TET2, THBS1, APC, BIVM-ERCC5, ARID1A, KRAS, SETD2, TBX22, NLRP1, PAX3, SYNE1, NTRK1, TLR4, NOTCH1, PTPRD, FGFR3, MTOR, BLM, TP53, ZNF521, FBXW7, MARK1, CYLD, CTNNA1, PMS1, KDM6A, RECQL4, FLCN, MET, ARID2, TGM7, NF1, SMARCA4, AFF3, MAML2, KEAP1, BRAF, NFKB2, MPL, CSMD3, PKHD1, NUP214, PML, LTK, DST, NFE2L2, HLF, GNAS, KMT2A, CDK8, ROS1, NRAS, NSD1, KMT2C, TNFRSF14, KMT2D, ARNT, ADGRL3, RET, EPHB6, ETV1, PTEN, RNF213, CDK12, SUFU, IL7R, AKT3, CNTNAP2, DICER1, EPHA3, ABL2, RUNX1T1, GATA1, KIT, AR, EP300, RB1, JAK1, ERBB2, IRS2, EGFR, EP400, ERBB4, NUMA1, HRAS, FLT1, MTR, TAF1L, ALK, PIK3CD, BCL2L1, PIK3CA, ADAMTS20, BCL9, CHEK2, PLEKHG5, FGFR2, ATM, CDKN2A, PLAG1, PDGFRA, KDR, CDH2, FN1, ERBB3, ERCC4
